Paper: PMC13591550
Gene lists read by software from the paper's tables and supplementary files (Rummagene). Names were converted to human gene symbols, whatever the organism studied; row order is not kept.

Column: PHY2-14-e71104-s001.docx-1-Gene_symbol
Genes (21): DNAAF9, FBP2, ASB10, OPTN, CTSF, EEF1B2, PDP1, SLC1A4, PDZRN3, ANKRD23, TMEM70, SYNPO, UPK3A, SLC25A30, TBC1D25, KLHL30, NXPE3, NUDT3, ENO3, PEBP4, ADSS1

Column: PHY2-14-e71104-s001.docx-2-Gene_symbol
Genes (99): DCLK1, ASPN, DDR2, MRC2, MXRA8, ERBB3, PPBP, COL5A2, PAG1, COTL1, FNDC1, C1QC, CD82, MMP14, CSF1R, SOX4, SH3PXD2B, LAMA4, FAM110A, MNDA, LRRC17, NBL1, CSF3R, CMTM3, PRG4, GJA1, RHOC, ARPC1B, ZNF217, FOS, PPP1R18, EFEMP1, NCF2, PADI2, SH3D19, FGGY, PLEK, ARHGEF2, ITM2A, CYBB, CTSK, PPIB, MXRA5, LAPTM5, SESN3, SERPINH1, LAMP1, SLPI, LRP1, MMP2, CD302, HTRA1, TGFBI, SPTLC2, EEF1A1, SAA1, CD68, BASP1, CCDC80, SAA2, S100A8, COL5A1, GTF2F1, S100A10, CCN5, CFH, TYMP, CDC42SE1, ITGA5, COL14A1, FBLN2, TUBB, TGFBR2, TMSB10, GPNMB, TIMP2, TGFBR3, ADD3, EMP1, STMN1, AHNAK2, DCN, FBN1, OGN, FSTL1, F13A1, JDP2, PLAC9, SFRP2, MPZL1, ZFP36L2, C1QA, CILP, ANXA1, POSTN, MANF, PRKCB, LILRB5, GBP2

Column: PHY2-14-e71104-s001.docx-4-Gene_symbol
Genes (116): NAMPT, AIFM1, LUM, DLAT, PSMC3, PIN1, ADPRHL1, COL6A1, RYR3, HSPB3, TUBB1, CRIP2, ILF2, TUBB6, ADSS1, TUBA8, DYNC1I2, PHKB, IPO5, ANXA4, ALDH1L2, RPL18, ACTR3, CTNNB1, HSD17B12, PKLR, LAMA5, PRKAB2, CAMK2B, SAMM50, ATP6V1H, ALDH1L1, PPIA, LDHA, HSD17B10, GSTO1, NDUFS8, TMT1A, PRKDC, ACTN3, CHCHD3, COQ3, CUL4A, RNF123, IDH2, GAA, COBL, HSPB2, RPS23, ARHGDIB, RPL9, PYGM, RPN1, EIF4G1, ATP5MG, ANXA2, ATP5F1B, USP14, SEPTIN2, AGL, GGCT, EIF3D, PDIA3, SKIC3, GPX1, PPP2CA, PEPD, TMEM43, CRAT, KPNA6, RPL7A, KPNA1, PFN1, SERPINB6, L2HGDH, CAB39, XPNPEP1, CAPZA1, NDUFA2, PSMB1, CLTCL1, RPN2, TRIM72, GALM, ESD, RYR1, CPNE2, MACROH2A1, CAMK2G, LAMA4, PGM1, LNPK, MRPL16, PRKAR1A, NDRG2, HNRNPU, PSMB3, HSP90B1, EIF3A, RPS24, AP2M1, P4HB, SLC25A3, ESYT1, PSMD7, COQ5, TUBB3, ANXA1, GPD2, SBDS, SEPTIN6, SGCG, PAFAH1B1, ALDOC, CAPZA2, PKM

Column: PHY2-14-e71104-s001.docx-6-Gene_symbol
Genes (10): MFN2, UBE2D3, COQ3, HINT3, PHKA1, NLRX1, DBT, NIPSNAP2, DHRS7C, VDAC3

Column: PHY2-14-e71104-s001.docx-7-Gene_symbol
Genes (134): DYSF, HSP90AB1, ALDH9A1, COBL, SYNCRIP, CRMP1, SOD1, DNPEP, H1-10, SEPTIN2, HNRNPU, CCT5, HNRNPR, HSPA8, MAP4, FKBP1A, CYB5R3, CA2, IPO5, CD36, CAPZB, LIMCH1, HSPA4, SPTBN1, HSP90AA1, FLNC, GBE1, RTN4, CCT2, SNX2, PSMA1, CAMK2A, FAH, HOMER1, PSMA6, RPL18, LMAN1, COPS2, TGM2, SH3GLB1, EIF3C, HSPA1A, PCBP2, BLVRA, PADI2, RPL31, NXN, RPL5, UNC45B, FERMT2, RSU1, HSPB3, AK2, GRB2, RPS18, AHSA1, TXNL1, AP2A1, TRDN, EIF1AX, MTCH2, AARS1, PRMT1, CAVIN1, CACYBP, TGFBI, CUL2, PFN2, SNTB1, GCLM, RNH1, CAV1, TPP2, PDCD6IP, NCLN, GPS1, EIF2S3, FLOT1, PRKACA, RAP1A, RAC1, MAP7D1, GET3, RPL23A, DES, ECPAS, RAN, VPS35, ACAA2, EIF4A2, HSP90B1, LMOD2, GNB1, CCT4, RPS20, STRAP, F13A1, NID2, TXNDC17, GNB2, ABLIM2, PAFAH1B1, CAMK2B, ALB, MLIP, FXR2, CUL4A, USP5, ACSL3, EIF3B, BPGM, HADHB, GDI2, CCT8, CDH13, GPX1, CRYAB, RTN2, PSMD2, MYO1C, CORO6, HSPA2, DNAJA2, PRKAG1, VCP, RPL23, HNRNPA2B1, CASQ2, P4HB, ALDH1L2, TLN2, CYRIB, LAMA2, COPS4
